Paper: PMC4552029
Gene lists read by software from the paper's tables and supplementary files (Rummagene). Names were converted to human gene symbols, whatever the organism studied; row order is not kept.

Column: pcbi.1004362.s008.doc-0-Putative_human_ortholog
Caption: conseravtion for the predicted kinase-protein interactions. A list of these interactions is provided in **S4 Table**  List of predicted kinase interactions conserved in 7 or more species.Cell cycle regulated: human protein known to have phosphosites that are regulated during the cell-cycle (1 –yes; 0 –no). Mitocheck pheno:human gene known to cause a mitotic phenotype as described in the Mitocheck database (1 –yes; 0 –no); TP—Known human kinase-substrate interaction as described in the PhosphositePlus database (1 –yes; 0 –no). n_cons: Number of species with a conserved predicted kinase-protein interaction.(DOC)  Click here for additional data file
Genes (22): AP3D1, CAD, EEF1B2, EIF5B, GBF1, HSP90AB1, LEO1, LIG1, MCM2, NUP35, NUP98, PDPK1, PGM1, PI4KB, PUM2, RNF113A, RPL12, RPLP0, SUPT5H, TPR, TRIP12, UTP18
